Paper: PMC6627235 (part 2 of 2)
Source: Rummagene, which extracts columns of genes from supplementary tables. Genes are given as human symbols even where the study used another organism, and not in the table's order.

Column: EMBJ-38-e101082-s003.xlsx-CS-CEP152-Hs_orthologue_ensembl
Caption: CS‐WT, CS‐STIL and CS‐CEP152 proteomes hereafter where CS stands for centriolar satellite; Fig 2C, **Table EV1**  Table EV1  Click here for additional data file
Genes (230): ACAD11, ACAP1, ACOT8, ACTR10, ACTR1A, ADNP, AGK, AHI1, AIFM1, AKAP9, AKNA, ALMS1, ARFGAP2, ASPM, ATP5F1C, BBS2, BBS4, BBS7, BBS9, BCLAF3, BDH1, BICD2, BTBD1, C1QBP, C2CD3, CAPZA1, CAPZA2, CAPZB, CBY1, CCDC14, CCDC15, CCDC18, CCDC6, CCDC61, CCDC66, CCDC77, CCDC92, CCNDBP1, CCP110, CCT4, CDK1, CDK5RAP2, CENPE, CENPF, CEP120, CEP128, CEP131, CEP135, CEP15, CEP162, CEP170, CEP192, CEP20, CEP250, CEP290, CEP350, CEP43, CEP57, CEP70, CEP76, CEP78, CEP85L, CEP89, CEP95, CEP97, CETN3, CHMP4B, CIBAR1, CLASP1, CLASP2, CNTRL, CPAP, CSNK1D, CSPP1, CUL3, CYLD, DACT2, DCTN1, DCTN2, DCTN3, DCTN4, DEPDC1, DGKD, DNAJC13, DYNC1H1, DYNC1I2, DYNC1LI1, DYNC1LI2, DZIP1, EDC4, EEF1B2, EEF1D, EIF4A1, EXOC7, FCHSD1, FKBP15, FLII, GCC1, HADHA, HADHB, HAUS1, HAUS2, HAUS3, HAUS6, HAUS8, HERC2, HMMR, HOOK3, HSPA2, HSPA5, HSPA8, HYCC1, IFT74, ILF2, ILK, IMMT, KIAA0586, KIAA0753, KIAA1328, KIF14, KIF18A, KIF2C, KIF7, LACTB, LRRCC1, MAP2, MAP7D1, MAPK6, MARCHF7, MIB1, MPHOSPH9, MYCBP2, MYH10, NAP1L1, NDC80, NEK2, NIN, NPHP1, NPHP4, NPM1, NUF2, ODF2, OFD1, P4HA1, PAFAH1B1, PCM1, PCNT, PDE4DIP, PFKP, PGAM5, PIBF1, PLK1, PNKD, POC1A, POC1B, POC5, PPP1CA, PPP2CA, PPP2R3B, PPP2R3C, PRC1, PRDX3, PRKACB, PRKAR2A, PSMC3, PSMD12, PSMD4, PTPN14, RACGAP1, RACK1, RAE1, RBM14, RPL13, RPL5, RPL7, RPL7A, RPLP0, RPS13, SACK1D, SAV1, SAXO6, SDCCAG8, SERBP1, SETDB1, SLMAP, SPICE1, SPRYD3, SRSF7, SSBP1, SSX2IP, STK3, STK4, STRN3, STX8, TBC1D31, TBCCD1, TCF12, TEDC1, TPGS1, TPX2, TRAF3IP3, TRIM37, TTC8, TTLL5, TUBA4B, TUBA8, TUBB3, TUBD1, TUBE1, TUBGCP2, TUBGCP3, TUBGCP4, UBA52, UBAP2L, UBC, UTP15, VCP, VTI1B, WDR37, WDR47, WDR90, YEATS2, YME1L1, YWHAB, YWHAE, YWHAH, YWHAZ, ZBTB21, ZBTB34, ZBTB48

Column: EMBJ-38-e101082-s003.xlsx-Proteins_in_common-Protein_symbol
Caption: CS‐WT, CS‐STIL and CS‐CEP152 proteomes hereafter where CS stands for centriolar satellite; Fig 2C, **Table EV1**  Table EV1  Click here for additional data file
Genes (140): ACAD11, ACTR1A, AKAP9, ALMS1, ATP5F1C, BBS2, BBS4, BBS7, BBS9, BICD2, BTBD1, CAPZA1, CAPZB, CBY1, CCDC14, CCDC18, CCDC61, CCDC66, CCDC77, CCP110, CDK1, CDK5RAP2, CENPE, CEP120, CEP128, CEP131, CEP135, CEP162, CEP170, CEP192, CEP20, CEP250, CEP290, CEP43, CEP57, CEP63, CEP70, CEP76, CEP78, CEP85L, CEP95, CEP97, CETN1, CETN2, CLASP1, CLASP2, CNTRL, CPAP, CUL3, DCTN1, DCTN2, DCTN4, DEPDC1, DGKD, DNAJC13, DYNC1H1, DYNC1I2, DYNC1LI1, DZIP1, EDC4, EXOC7, FCHSD1, GCC1, HADHA, HAUS1, HAUS2, HAUS6, HAUS8, HERC2, HMMR, HOOK3, HSPA1A, HSPA8, IFT74, IMMT, KIAA1328, KIF14, KIF18A, KIF2C, KLHL7, KTN1, LACTB, LMNB2, LRRCC1, MAP2, MIB1, MYCBP2, MYH9, NAP1L1, NEK2, NPM1, NUF2, ODF2, OFD1, P4HB, PAFAH1B1, PCM1, PCNT, PFKP, PGAM5, PIBF1, POC1A, POC1B, PPP2R3C, PRC1, PRKACB, PRKAR2A, RACGAP1, RAE1, RBM14, SAXO6, SDCCAG8, SETDB1, SLMAP, SPICE1, SPRYD3, SSBP1, SSX2IP, STK4, STRN3, TBC1D31, TPX2, TRIM37, TRIM41, TTC8, TTLL5, TUBA3E, TUBA4B, TUBD1, TUBGCP2, TUBGCP3, TUBGCP4, UBA52, UBB, USP9X, WDR37, WDR47, YEATS2, YWHAE, ZBTB21

Column: EMBJ-38-e101082-s003.xlsx-Proteins_in_common-Hs_orthologue; EMBJ-38-e101082-s003.xlsx-Proteins_in_common-Hs_orthologue_ensembl
Caption: CS‐WT, CS‐STIL and CS‐CEP152 proteomes hereafter where CS stands for centriolar satellite; Fig 2C, **Table EV1**  Table EV1  Click here for additional data file
Genes (159): ACAD11, ACAP1, ACOT8, ACTR1A, AHI1, AKAP9, AKNA, ALMS1, ATP5F1C, BBS2, BBS4, BBS7, BBS9, BICD2, BTBD1, C2CD3, CALM2, CAPZA1, CAPZB, CBY1, CCDC14, CCDC15, CCDC18, CCDC61, CCDC66, CCDC77, CCP110, CDK1, CDK5RAP2, CENPE, CEP120, CEP128, CEP131, CEP135, CEP15, CEP162, CEP170, CEP192, CEP20, CEP250, CEP290, CEP295, CEP350, CEP43, CEP57, CEP70, CEP76, CEP78, CEP85L, CEP89, CEP95, CEP97, CETN2, CIBAR1, CLASP1, CLASP2, CNTRL, CPAP, CUL3, DCTN1, DCTN2, DCTN4, DEPDC1, DGKD, DNAJC13, DYNC1H1, DYNC1I2, DYNC1LI1, DZIP1, EDC4, EXOC7, FCHSD1, GCC1, HADHA, HADHB, HAUS1, HAUS2, HAUS3, HAUS4, HAUS6, HAUS8, HERC2, HMMR, HOOK3, HSPA2, HSPA8, IFT74, IMMT, KIAA0586, KIAA0753, KIAA1328, KIF14, KIF18A, KIF2C, KIF7, LACTB, LRRCC1, MAP2, MIB1, MPHOSPH9, MYCBP2, NAP1L1, NEK2, NIN, NPM1, NUF2, ODF2, OFD1, PAFAH1B1, PCM1, PCNT, PFKP, PGAM5, PIBF1, POC1A, POC1B, POC5, PPP2R3C, PRC1, PRKACB, PRKAR2A, RACGAP1, RAE1, RBM14, SAV1, SAXO6, SDCCAG8, SETDB1, SLMAP, SPICE1, SPRYD3, SSBP1, SSX2IP, STK4, STRN3, TBC1D31, TEDC1, TPX2, TRAF3IP3, TRIM37, TRIM41, TTC8, TTLL5, TUBA4B, TUBB3, TUBD1, TUBGCP2, TUBGCP3, TUBGCP4, UBA52, UBC, USP9X, VCP, WDR37, WDR47, WDR90, YEATS2, YWHAE, ZBTB21

Column: EMBJ-38-e101082-s005.xlsx-SILAC-CS-Protein_symbol
Caption: and quantified SILAC ratios for 502 proteins with a false discovery rate of 1% (**Table EV3**)  Table EV3  Click here for additional data file
Genes (430): AACS, ABCD3, ACAD11, ACAD9, ACADSB, ACAT1, ACLY, ACTC1, ACTG1, ACTR10, ACTR1A, ADNP, AGK, AIMP1, AKAP9, AKTIP, ALMS1, ALYREF, ANKRD26, ARGLU1, ASNS, ASPM, ATAD3A, ATP2A2, ATP5F1A, ATP5F1B, ATP5F1C, ATP5PD, AURKA, BBS2, BBS4, BBS5, BBS7, BBS9, BCAP31, BCLAF1, BDH1, BICD2, BTBD1, CAPRIN1, CAPZA1, CAPZA2, CAPZB, CCDC14, CCDC171, CCDC18, CCDC6, CCDC61, CCDC66, CCDC77, CCDC92, CCNDBP1, CCP110, CCT2, CCT3, CCT4, CCT5, CCT6A, CCT7, CCT8, CDC5L, CDK1, CDK5RAP2, CENPE, CENPF, CEP112, CEP120, CEP128, CEP131, CEP135, CEP162, CEP164, CEP170, CEP19, CEP192, CEP20, CEP250, CEP290, CEP41, CEP43, CEP44, CEP57, CEP63, CEP70, CEP76, CEP78, CEP85, CEP85L, CEP95, CEP97, CETN1, CETN2, CHCHD3, CHMP4B, CHST13, CIBAR1, CIRBP, CLASP1, CLASP2, CLIP1, CLTC, CNTRL, CPAP, CSNK1A1, CSNK1D, CSNK1E, CSNK2A1, CUL1, CUL3, DARS1, DCTN1, DCTN2, DCTN3, DCTN4, DCTN5, DDOST, DDX39B, DDX3X, DDX5, DDX6, DEPDC1, DHCR24, DHX15, DHX35, DNAJB6, DNAJC13, DYNC1H1, DYNC1I2, DYNC1LI1, DYNC1LI2, DZIP1, EDC4, EEF1A1, EEF2, EFTUD2, EIF2S1, EIF2S3, EIF3E, EIF3F, EIF3L, EIF4A2, EIF4A3, ELAVL1, ENKD1, ENO1, ERH, ETFA, EXOC7, FAM120A, FAM184A, FBXO32, FBXW11, FCHSD1, FECH, FKBP15, FUS, G3BP1, GAPDH, HADHA, HAUS1, HAUS2, HAUS6, HAUS8, HERC2, HMMR, HNRNPA1, HNRNPA2B1, HNRNPA3, HNRNPD, HNRNPDL, HNRNPH1, HNRNPH3, HNRNPK, HNRNPM, HNRNPR, HNRNPU, HOOK3, HSD17B10, HSD17B12, HSP90AA1, HSPA1A, HSPA5, HSPA8, HSPA9, HSPD1, IDH2, IDH3A, IFT74, ILF2, IMMT, KARS1, KIAA1328, KIF14, KIF18A, KIF23, KIF2C, KIF4A, KIFC1, KLHL7, KPNA2, KTN1, LACTB, LARP1, LDHA, LMNB1, LMNB2, LNPK, LRP5, LRRC45, LRRCC1, LRRFIP2, LSM14A, MAP2, MAP7D1, MAPK6, MAPRE1, MARK3, MDH2, MGAT2, MIB1, MMP9, MTFR1, MTHFD1L, MYCBP2, MYH10, MYH9, MZT2B, NAP1L1, NDC80, NEK2, NME7, NONO, NOP58, NPM1, NUCLEOLIN, NUF2, ODF2, OFD1, OXCT1, P4HA1, P4HB, PABPC1, PAFAH1B1, PAICS, PCM1, PCNT, PDHA1, PDHB, PFKP, PGAM5, PHB1, PHB2, PIBF1, PKM, PLK1, PLK4, PLRG1, POC1A, POC1B, POLDIP3, PPFIBP1, PPIA, PPIG, PPIL1, PPP1CC, PPP2CA, PPP2R3B, PPP2R3C, PRC1, PRDX1, PRKACB, PRKAR2A, PRPF19, PRPF4, PRPF6, PRPF8, PSMC1, PSMC2, PSMC5, PSMD11, PSMD12, PSMD13, PSMD2, PSMD3, PSMD6, PSMD7, PTPMT1, PUF60, PYCR2, RAB7A, RACGAP1, RACK1, RAE1, RAN, RASAL3, RBBP4, RBM14, RBM39, RBM4B, RBMX, RCN2, RFC3, RNMT, RPL10, RPL11, RPL15, RPL23, RPL23A, RPL24, RPL27A, RPL28, RPL3, RPL4, RPL5, RPL7, RPL7A, RPL8, RPL9, RPLP0, RPN2, RPS10, RPS13, RPS14, RPS16, RPS17, RPS19, RPS20, RPS23, RPS25, RPS26, RPS27, RPS3, RPS3A, RPS4X, RPS6, RPS7, RPS8, RPSA, RRP7A, RTCB, RUVBL1, SACK1D, SAMM50, SAXO6, SCCPDH, SDCCAG8, SEC16A, SEC22B, SEC61A1, SERBP1, SETDB1, SF3A1, SF3A3, SF3B1, SF3B3, SIRT2, SKP1, SLC16A1, SLC25A11, SLC25A13, SLC25A22, SLC25A5, SLMAP, SMU1, SNRNP200, SNRNP40, SNRPA1, SNW1, SPATA6, SPICE1, SPRYD3, SRSF7, SSBP1, SSR1, SSX2IP, STK3, STK4, STRN3, STX7, TARDBP, TBC1D31, TBCCD1, TCP1, TFAM, THRAP3, TIMM10B, TOP1, TOP2A, TPTE2, TPX2, TRAFD1, TRIM37, TRIM41, TRMT10C, TTC7A, TTC8, TTLL5, TUBA3E, TUBA4B, TUBD1, TUBE1, TUBG1, TUBGCP2, TUBGCP3, TUBGCP4, TUBGCP6, TUFM, UBA52, UBAP2L, UBB, USP9X, UTP15, UXS1, VCP, VDAC2, VIM, VTI1B, WDR37, WDR47, WDR5, WRAP73, YBX1, YME1L1, YWHAB, YWHAE, YWHAG, YWHAZ, ZBTB21, ZCCHC17, ZNF326

Column: EMBJ-38-e101082-s005.xlsx-SILAC-CS-Hs_orthologue; EMBJ-38-e101082-s005.xlsx-SILAC-CS-Hs_orthologue_ensembl
Caption: and quantified SILAC ratios for 502 proteins with a false discovery rate of 1% (**Table EV3**)  Table EV3  Click here for additional data file
Genes (411): AACS, ABCD3, ACAD9, ACADSB, ACAT1, ACLY, ACOT8, ACTC1, ACTR10, ACTR1A, ADNP, AGK, AHI1, AIMP1, AKAP9, AKNA, AKTIP, ALMS1, ALYREF, ARGLU1, ASNS, ASPM, ATP5F1A, ATP5F1C, ATP5F1D, ATP5PD, AURKA, B3GALT6, BBS2, BBS4, BBS7, BBS9, BCAP31, BCLAF1, BICD2, BTBD1, C1QBP, C2CD3, C6orf52, CAD, CALM1, CAPRIN1, CAPZA1, CAPZA2, CAPZB, CCDC14, CCDC15, CCDC171, CCDC18, CCDC6, CCDC61, CCDC66, CCDC77, CCDC92, CCNDBP1, CCP110, CCT2, CCT3, CCT4, CCT5, CDC5L, CDK1, CDK5RAP2, CENPE, CENPF, CEP112, CEP120, CEP128, CEP131, CEP135, CEP15, CEP162, CEP164, CEP170, CEP19, CEP192, CEP20, CEP250, CEP290, CEP350, CEP41, CEP43, CEP44, CEP57, CEP70, CEP76, CEP78, CEP85, CEP85L, CEP89, CEP95, CEP97, CETN3, CHCHD3, CHMP4B, CHST13, CIBAR1, CIRBP, CKAP4, CLASP1, CLASP2, CLTC, CNTRL, CPAP, CSNK1A1, CSNK1D, CSPP1, CUL1, CUL3, DARS1, DCTN1, DCTN2, DCTN3, DCTN4, DCTN5, DDX41, DDX5, DDX6, DEPDC1, DHCR24, DHX15, DHX35, DNAJA3, DNAJC13, DYNC1H1, DYNC1I2, DYNC1LI1, DYNC1LI2, DZIP1, EDC4, EEF1A1, EEF1D, EFCAB7, EFTUD2, EIF2S1, EIF3F, EIF3L, EIF4A1, EIF4A3, ELAVL1, ENKD1, EPHX1, ERH, ETFA, EXOC7, FAM120A, FAM184A, FBXO31, FBXO32, FBXW11, FCHSD1, FECH, FKBP15, FUS, G3BP1, GAPDH, H2AJ, H2BC1, HADHA, HADHB, HAUS1, HAUS2, HAUS3, HAUS6, HAUS8, HERC2, HMMR, HNRNPA2B1, HNRNPA3, HNRNPD, HNRNPDL, HNRNPH3, HNRNPM, HNRNPR, HNRNPU, HOOK3, HSD17B10, HSD17B12, HSPA2, HSPA5, HSPA8, HSPA9, HSPD1, IDH2, IDH3A, IFT74, ILF2, IMMT, KARS1, KEAP1, KIAA0586, KIAA0753, KIAA1328, KIF14, KIF18A, KIF23, KIF2C, KIF7, KIFC1, KPNA2, KPNB1, LACTB, LARP1, LMNB2, LNPK, LRP5, LRRCC1, LRRFIP2, LSM14A, MAP2, MAP7D1, MAPK6, MARK3, MDH2, MGAT2, MIB1, MMP9, MPHOSPH9, MTFR1, MTHFD1L, MYCBP2, NAP1L1, NDC80, NEK2, NIN, NME7, NONO, NOP58, NPM1, NUF2, ODF2, OFD1, PAFAH1B1, PAICS, PCM1, PCNT, PDE4DIP, PDHB, PFKP, PGAM5, PHB1, PIBF1, PKM, PLK1, PLK4, PLRG1, POC1A, POC1B, POC5, POLDIP3, PPFIBP1, PPIG, PPIL1, PPP1CA, PPP1CC, PPP2CA, PPP2R3B, PPP2R3C, PRC1, PRDX1, PRDX3, PRKACB, PRKAR2A, PRPF19, PRPF4, PRPF6, PRPF8, PSMC2, PSMC5, PSMD11, PSMD12, PSMD13, PSMD2, PSMD3, PSMD6, PSMD7, PTPMT1, PUF60, RAB7A, RACGAP1, RACK1, RAE1, RAN, RASAL3, RBM14, RBM39, RCN2, RFC3, RNMT, RPL11, RPL23A, RPL24, RPL26, RPL27A, RPL28, RPL3, RPL4, RPL5, RPL7, RPL7A, RPL8, RPL9, RPLP0, RPN2, RPS10-NUDT3, RPS11, RPS13, RPS14, RPS16, RPS17, RPS19, RPS20, RPS23, RPS25, RPS26, RPS27, RPS3, RPS3A, RPS4X, RPS5, RPS7, RPS8, RPSA, RRP7A, RUVBL1, RUVBL2, SACK1D, SAMM50, SAV1, SAXO6, SCCPDH, SDCCAG8, SEC16A, SEC22B, SEC61A1, SERBP1, SETDB1, SF3A1, SF3A3, SF3B1, SF3B3, SIRT2, SLC16A1, SLC25A11, SLC25A13, SLC25A22, SLC25A5, SLMAP, SMU1, SNRNP200, SNRNP40, SNRPA1, SNRPD2, SNTB2, SNW1, SPATA6, SPICE1, SPRYD3, SRSF7, SSBP1, SSR1, SSR4, SSX2IP, STK3, STK4, STRN3, STX7, TBC1D31, TBCCD1, TCP1, TEDC1, TFAM, THOC1, THRAP3, TOP1, TPX2, TRAF3IP3, TRAFD1, TRIM37, TRMT10C, TTC7A, TTC8, TTLL5, TUBA4A, TUBA8, TUBB3, TUBD1, TUBE1, TUBGCP2, TUBGCP3, TUBGCP4, TUBGCP6, UBA52, UBAP2L, UTP15, UXS1, VCP, VDAC2, VIM, WDR37, WDR47, WDR5, WDR90, WRAP73, YME1L1, YWHAB, YWHAE, YWHAZ, ZBTB21, ZCCHC17, ZNF326

Column: EMBJ-38-e101082-s005.xlsx-Proteins_DOWN_STIL-KO-Protein_symbol
Caption: and quantified SILAC ratios for 502 proteins with a false discovery rate of 1% (**Table EV3**)  Table EV3  Click here for additional data file
Genes (39): ALMS1, ANKRD26, CCDC171, CEP112, CEP120, CEP135, CEP164, CEP19, CEP192, CEP41, CEP44, CEP57, CEP63, CEP70, CEP76, CEP78, CEP85, CETN2, CIBAR1, DZIP1, EDC4, ENKD1, HSPA1A, LDHA, MAP2, MZT2B, ODF2, POC1A, POC1B, SAXO6, SPATA6, TUBA3E, TUBA4B, TUBG1, TUBGCP2, TUBGCP3, TUBGCP4, TUBGCP6, YWHAZ

Column: EMBJ-38-e101082-s005.xlsx-Proteins_DOWN_STIL-KO-Hs_orthologue; EMBJ-38-e101082-s005.xlsx-Proteins_DOWN_STIL-KO-Hs_orthologue_ensembl
Caption: and quantified SILAC ratios for 502 proteins with a false discovery rate of 1% (**Table EV3**)  Table EV3  Click here for additional data file
Genes (35): ALMS1, CCDC171, CEP112, CEP120, CEP135, CEP164, CEP19, CEP192, CEP41, CEP44, CEP57, CEP70, CEP76, CEP78, CEP85, CIBAR1, DZIP1, EDC4, ENKD1, HSPA2, MAP2, ODF2, POC1A, POC1B, POC5, SAXO6, SPATA6, TUBA4A, TUBA8, TUBB3, TUBGCP2, TUBGCP3, TUBGCP4, TUBGCP6, YWHAZ

Column: EMBJ-38-e101082-s005.xlsx-Proteins_UP_STIL-KO-Protein_symbol
Caption: and quantified SILAC ratios for 502 proteins with a false discovery rate of 1% (**Table EV3**)  Table EV3  Click here for additional data file
Genes (21): ACAD9, AKTIP, ATP5F1C, CCNDBP1, CENPF, DYNC1LI2, EIF4A2, ETFA, EXOC7, HOOK3, HSD17B10, IDH2, IDH3A, MMP9, NUF2, PDHA1, PDHB, PLK4, PPP2CA, SSX2IP, TRIM37

Column: EMBJ-38-e101082-s005.xlsx-Proteins_UP_STIL-KO-Hs_orthologue; EMBJ-38-e101082-s005.xlsx-Proteins_UP_STIL-KO-Hs_orthologue_ensembl
Caption: and quantified SILAC ratios for 502 proteins with a false discovery rate of 1% (**Table EV3**)  Table EV3  Click here for additional data file
Genes (22): ACAD9, AKTIP, ATP5F1C, ATP5F1D, CCNDBP1, CENPF, CEP350, DYNC1LI2, EIF4A1, ETFA, EXOC7, HOOK3, HSD17B10, IDH2, IDH3A, MMP9, NUF2, PDHB, PLK4, PPP2CA, SSX2IP, TRIM37

Column: EMBJ-38-e101082-s004.xlsx-Proteins_DOWN_STIL-KO-Protein_symbol
Caption: and quantified SILAC ratios for 6,197 proteins with a false discovery rate of 1% (**Table EV2**)  Table EV2  Click here for additional data file
Genes (50): ABCB8, ALPL, ANXA2, ARSB, BCL11A, C21orf91, CD1C, CD3D, CEP57, CEP63, DAGLB, ECHS1, EPB41L1, ERP44, EXOG, FARS2, FASTKD4, GPM6B, HIBADH, HIGD1A, HVCN1, ITPR3, KDM4C, LAMP1, LARS2, MAGT1, MIMS1, MTPAP, MYO1G, NEDD9, NEK6, NPC1, ODF2, OXNAD1, PCBD2, PSTPIP1, RAC2, RNASET2, RPL22L1, SAXO6, SAYSD1, SGPL1, SIRPA, SLC2A1, SLC30A5, SUN2, TPK1, TST, VMO1, XBP1

Column: EMBJ-38-e101082-s004.xlsx-Proteins_DOWN_STIL-KO-Hs_orthologue
Caption: and quantified SILAC ratios for 6,197 proteins with a false discovery rate of 1% (**Table EV2**)  Table EV2  Click here for additional data file
Genes (48): ABCB8, ABHD10, ALPL, ANXA2, ARSB, BCL11A, CEP57, DAGLB, ECHS1, EPB41L1, ERP44, EXOG, FARS2, FASTKD4, GPM6B, HIVEP3, INTS15, ITPR3, KDM4C, KIF13B, LAMP1, LANCL2, LARS2, MAGT1, MICAL3, MIMS1, MTPAP, MTRES1, MYO1G, NEDD9, NPC1, OXNAD1, POC5, PSTPIP1, RAC2, RPL22L1, SAXO6, SAYSD1, SGPL1, SIRPB2, SLC2A1, SLC30A5, STIL, SUN2, TPK1, TST, VMO1, XBP1

Column: EMBJ-38-e101082-s004.xlsx-Proteins_UP_STIL-KO-Protein_symbol
Caption: and quantified SILAC ratios for 6,197 proteins with a false discovery rate of 1% (**Table EV2**)  Table EV2  Click here for additional data file
Genes (60): ACOT7, AK1, ALCAM, ARFGAP1, ARHGAP18, ARID3A, ARVCF, BLK, CAST, CCDC6, CD44, CD82, EAF2, ENTPD1, EZR, FAM114A1, FNBP1L, FUCA2, GLCCI1, GLIPR2, GMPPB, GSN, GTPBP6, IGF2BP3, IGLL1, IL16, IMPDH2, KIF4A, KPNA2, LAMB4, LCP1, LMNA, MAPKAP1, MOXD1, MYO6, NT5C1B, P4HA2, PAPSS2, PARK7, PDLIM1, PLK4, PRKCQ, PRODH, PTS, PUDP, RAB32, RAB3C, RFTN2, RRBP1, SDF4, SPG11, TES, THNSL2, TOP2A, TP73, TPD52, UBE2J1, UBE2Q1, VAMP3, VCL

Column: EMBJ-38-e101082-s004.xlsx-Proteins_UP_STIL-KO-Hs_orthologue
Caption: and quantified SILAC ratios for 6,197 proteins with a false discovery rate of 1% (**Table EV2**)  Table EV2  Click here for additional data file
Genes (59): ACOT7, AK1, ALCAM, ARFGAP1, ARHGAP18, ARID3A, ARVCF, BLK, CAST, CCDC6, CD44, CD82, EAF2, EHD4, ENTPD2, FAM114A1, FAM117B, FKBP11, FNBP1L, FUCA2, GLCCI1, GLIPR2, GMPPB, GSAP, GTPBP6, IGF2BP3, IMPDH2, IRF4, KPNA2, LAMB4, LCP1, LRRC47, MAPKAP1, MKNK1, NUDT9, OXR1, PAPSS2, PDLIM1, PLK4, PRKCQ, PTS, PUDP, RAB32, RAB3C, RFTN2, RRBP1, SDF4, SPG11, SPTBN2, TES, THNSL2, TNRC18, TP73, TRAF4, TRAF5, UBE2J1, UBE2Q1, VAMP3, VCL
